Paper: PMC13194965
Gene lists read by software from the paper's tables and supplementary files (Rummagene). Names were converted to human gene symbols, whatever the organism studied; row order is not kept.

Column: 41598_2026_43678_MOESM2_ESM.xlsx-DEG_231-7TGP-POS_NEG_STD_SERUM-Unnamed_1
Genes (917): TENT5B, SLC22A7, NUP210, FBXO15, IER3, IL18R1, MB21D2, MTMR8, ANKRD33B, MMD, LY6K, MAMDC2, PPFIA2, KLF13, CDH18, CXCL2, ZC3H12A, CRACR2A, MYCT1, DENND4C, ENAM, CHST9, ITGB4, CSF3, SCARA3, IGSF1, ANGPTL2, FAM78A, ISM1, TCIM, PTN, PDK3, CATSPERT, FHL1, SAA2, SCLY, NPTXR, PROX1, GRM7, ESYT3, MMUT, PCDH9, IL24, ID1, SHOC1, RMDN2, CACNG7, PRSS22, LCTL, FBXO39, EPHB6, ABLIM2, ASRGL1, CAMK1G, IL2RG, ADAMTS3, FERMT1, RGL1, COL4A6, ZNF175, MMRN2, PLCD3, LRRN1, ZMAT1, MSX1, SAPCD2, YPEL1, PTGS2, KLF15, PDE3A, ARSL, TNIP3, CST4, MEGF11, RBPMS2, C9orf43, SKAP1, SLC2A5, MAP2, H4C8, DMRT2, MUC5B, ZNF334, DYNC2H1, TMEM38A, ADAMTS17, CMKLR1, EDA, OLFML2A, KCTD16, ANKRD30A, PTPN22, HMGB3, SSTR1, SCN1B, EHD3, LANCL3, ANK3, GMPR, CACNG8, CNKSR2, NUAK2, P2RX6, IFNLR1, SPX, SHH, AMIGO1, ZNF513, FA2H, ATP1A1, DOCK11, RASGRF1, CMKLR2, MYSM1, TRPC3, EPHA6, ST6GALNAC3, ESR1, SETBP1, FHAD1, SP140, TMEM8B, KBTBD8, ZSWIM5, DMD, CHRDL1, SLCO4A1, PDE3B, SPNS3, SLFN13, ASTN1, CXCL5, LAMC2, CSGALNACT1, MC3R, MAGEA10, TP73, PBX1, IL23A, ATP9A, OLFML3, FBLN2, MARCHF1, ILDR2, GSTO2, APCDD1L, SYT11, RTL8B, TLE2, CSPG5, EREG, GSN, MAGEA12, CNTN1, USP43, FBXO6, KIF6, PGM5, TIPE3, SLC2A10, PAGE5, SPTBN2, RGCC, FOXA1, TGM4, LRAT, B4GALNT4, F2RL2, SPINK4, FIBCD1, MAP7D3, CDH10, CLEC2D, SHISAL1, MAGEB2, NAP1L3, ARHGAP25, KCNC3, SCN8A, GIMAP2, CFH, CYP24A1, LIMD2, MUSK, GPRC5C, VWA5A, CYP39A1, SLITRK1, NOG, CTSS, SOCS1, DTX3, ANO2, EPHA5, CYP26B1, CYRIA, KLRC2, NLRP2, RGS4, PTX3, NOX5, PINLYP, CASP1, CCNA1, RIMS3, TCF4, CLIC5, PMP22, TSTD1, SLC25A27, EGF, TNFRSF14, E2F1, DOK4, NFATC4, IRX1, TRNP1, SIGLEC9, KNDC1, PDGFB, ADGRV1, FRMPD4, LRRC24, PABIR2, SEMA6D, RARB, PAQR4, ATP6V0D2, PRR16, C3, ENPP4, ALOX5AP, LOXL1, CCL20, UPB1, C1orf115, ID4, KRTAP2-3, GUCY1B1, BMP6, BICC1, H2BC15, TRIM22, NPTN, CSRP3, LRRC36, GCSH, TBXAS1, TNFRSF11A, MB, ST6GALNAC2, ARMCX2, MYO3A, C4B, SLC4A3, EML1, INHBA, RALGDS, IZUMO4, ARHGAP27, FAT3, KLF8, SYPL2, APOL3, RNF157, QPCT, DRP2, KANK1, CSRP2, PPP2R2C, GRIK4, SESN3, RIMS2, ESM1, RNF43, HDX, GLIS3, NWD1, CEP126, DDO, ACER2, FAM133A, RARRES1, PCBP3, GAREM2, MAGEA6, CAPN14, NES, FN1, CLDN1, KLHL3, CTSL, ROBO2, VCAN, ARHGAP20, HHIPL2, CYP1A1, PRSS1, PHETA2, DOCK3, ADGRL3, FBXL13, BMP3, CNTNAP2, IL2RB, GRIK2, PPM1E, NGFR, AKAP3, KHDRBS2, ICOSLG, IL36R, SLC26A7, OSCAR, SBSN, ADORA2B, TNFAIP3, CORO6, COL6A3, SNTA1, HDAC11, TJP2, STOX2, FBXL7, LCP1, FUZ, LAMA1, INAVA, MAGEC1, HPSE, WDR17, KCNQ3, IRF6, LBH, PLXNA2, FAM50B, TMEM132A, SIDT1, SNAPC1, ADRA1B, MVB12B, COL20A1, SPIN4, PITX2, STYK1, TENM4, IL20RB, GRB14, CCND2, PID1, CYTH4, DMTN, HAUS7, RTL5, EGR2, MACROD2, OSBP2, HSD11B2, HSD17B6, IL12A, GPRASP1, SYT9, STRBP, FOSB, LRMDA, ZFP3, SLC2A4, GPR78, GJA3, JAKMIP2, FRK, SRPX, ABI3BP, STMN3, GPM6A, TMEM229B, IL1R1, IGFBP5, LYZ, MAGED2, ADAMTS14, BRSK2, GKAP1, FAM156B, SAMD5, DZIP3, CARMIL3, MDGA1, PKIB, RYR2, GAB3, AFAP1L2, SNN, AMPH, CCDC3, NCMAP, VDR, STOX1, CLIC2, ARVCF, CENPQ, SUSD5, MAPK8IP2, PLP1, GJB2, ARHGEF10L, KCTD19, SYNPO2, RGS9, SLC4A4, MEGF6, IL32, LPAR5, CPLX1, PKHD1, C1S, BRWD3, MSI2, ATG4A, CX3CL1, PTPRE, MOXD1, NUP160, SERPINA1, PRSS3, RIMS1, BEST1, ATP2A3, FAM111A, AKR1B1, TNFRSF19, SRPX2, ZNF280C, CLDN2, VAT1L, TLCD3B, ADIRF, SH3BGRL, PKNOX2, ZXDA, PGF, CXCR4, AK5, AR, SLC19A3, F2RL3, CST3, ROBO3, ARHGEF37, WDR72, TMEM74, INTS6L, C5AR2, CCL2, TFCP2L1, NAPSA, WAS, HLX, TFAP2C, DEPP1, SDR16C5, DNM3, LRRC56, PARP16, TNFSF15, EEIG1, CALHM6, TP63, CYP2E1, ARHGAP30, ANKRD30B, PTPN6, NNMT, GSX2, CLN6, SPINK1, PI3, SOD3, DSCAM, DNM1, EGLN3, BIRC3, TRPC4, NEO1, GMFG, CXCL10, PLEKHH1, SULT1A1, GBP4, FAM110B, IL1A, SLC9A9, S100P, ATOH8, SNX10, C11orf71, EEPD1, RASGEF1B, SELENOP, IFI44L, PMEPA1, CNTNAP3B, SHISA3, LLGL2, GRAMD2A, EPSTI1, HIP1, TAF7L, KISS1, SAMD11, SORL1, OVGP1, ZNF675, TOX, IL1B, VPS37D, SMAD9, NFATC2, LIN7A, SEMA4D, VNN1, CAND2, GABRA3, PAG1, KREMEN1, NR3C2, KCNJ4, PITPNM3, FRRS1, MBNL3, CXCL8, MMP10, NEURL3, PAGE2B, HSP90AB1, PPP4R3C, DMBT1, KCNT2, TLR3, CST6, MSR1, NXF3, C5orf63, DIRAS1, PDZK1IP1, SLC47A1, CELSR2, CLU, BCAM, TGFBR3, JCAD, DNER, BEND4, GLB1L2, BMP8B, FAM9B, SPIN3, ZNF132, RAB24, TIMP1, DLK2, ARMCX5, RRAGD, METRNL, NEURL1, SCN2A, VNN2, SIM1, UACA, TBC1D8B, VEPH1, PCSK5, LRRIQ3, ZNF775, MMP1, P3H3, ALDH1L1, DPYSL3, C1QTNF1, TSPAN8, SORCS3, TRIML2, IL7R, MYPN, FZD3, NCKAP5, EPB41L3, DENND1C, IRX5, MAL2, NET1, AOC3, CEMIP, SCNN1A, CYP11A1, CDH13, GALNT16, PRR22, SAA1, SLITRK6, SYTL3, CSF2, GPRASP2, DENND2D, ZBBX, FABP5, IL4I1, MAP6, ADGRG2, PCDH7, MAGEH1, SHANK3, NRK, FRMPD3, MCTP2, IL13RA2, EN2, SIX2, DMKN, GRAMD1B, PARP15, SULT1B1, MISP, SLC16A1, FAAH2, PLXDC2, TTC6, UBQLN2, CDA, SPARC, CD2AP, THSD7B, RAB33A, KRT86, MGAM, CLMP, P2RY2, TRIM61, GRTP1, HMGN5, INHBB, RETREG1, GPNMB, POU2F2, CSAG1, LPXN, SEMA3E, CXCL3, GRIN2D, LRRC61, DAAM2, KCNAB3, XK, LY75, CDH9, UPK3B, SSX1, DTX4, OXTR, CD59, ICAM2, VASH1, ADGRF1, MFGE8, THRB, ADAMTS16, SORCS2, CES3, STPG4, CYP1B1, GYPC, DKK3, ANKRD6, COL11A1, RASSF2, MCAM, MOV10L1, GFRA1, TRPV3, RHBDL2, ATP6V0A4, FREM2, PLIN2, NYNRIN, C6orf141, PLEKHA7, COL4A5, PALM, TCEAL3, TCN2, PHEX, PTPRD, GNG4, ACVRL1, TSPAN13, CPPED1, ANPEP, ITGA11, SYT2, MYO1D, FZD1, AHRR, NR4A3, BMPER, NFAM1, ASIC3, GDF15, POLH, CLEC11A, DAW1, COXFA4L3, CALB2, DNAH6, GNG11, ENPP1, KIRREL3, PJA1, EMB, KYNU, HTR1D, SLC52A3, CXCL1, SRRM3, S1PR3, LRIG1, RADX, EFNB3, CRACDL, BCL2A1, SCG5, TTC9, ASB2, PIEZO2, EYA4, MTUS1, SPMAP2L, P2RY1, TLCD4, CALHM5, SERPINB2, TENM3, LIPG, TFF2, MYCL, TTC39A, MCM3, PLA2G4A, NRG2, PRRX1, DTWD2, LINGO2, SERTAD4, CACNA1F, GLIS1, PODXL, SLC7A7, PARD6G, AGMO, DCLK1, PAMR1, RTN4R, RNF112, PABPC4L, CNPY3, HOXB3, COPZ2, MMP9, TFF1, PTPRCAP, GPR155, PCDH1, CRISPLD2, GK, LCN2, CTHRC1, FN3K, TDO2, CD33, PRLR, LRRC73, GBGT1, PDZD2, GRHL1, CARD16, MFHAS1, PCDH10, PCSK1N, ITGB3, TNS1, LAMB1, LYPD1, ASPNAT, ARHGEF16, BEND7, C17orf107, PF4, CITED4, PPL, CPNE7, PLCB1, TMPRSS15, FOLH1, PDGFRL, TFF3, FAM199X, ABCB8, CYFIP2, CEBPD, ARG2, PLAC1, MYOM2, DOK6, CD99L2, CMTM7, FOS, P4HA3, ADAMTS5, SEL1L3, PIGZ, B4GALNT3, CPNE2, GLB1L3, FBXO2, SNAI1, CHST7, CEACAM1, SMCO4, HOXB4, PTGFR, KALRN, CDH4, NOTCH4, FBLN1, SLITRK5, PAPPA2, HES7, NDP, TUB, TMEM97, SIGIRR, TNS4, LONRF2, TSPYL5, GABRG1, EFHD1, KRT81, TCF7L1, AGAP2, TTBK1, HSPB8, IL33R, PLPP3, HSD11B1, GPR37, DENND2A, HTRA3, TIMP4, CST2, CADM2, NUDT6, ST8SIA1, TSPAN2, CGNL1, TLR2, ALDOC, DNAAF11, CCDC172, DNAJC12, MGAT4A, SHISA2, FBXW10, FCMR, KLF9, APLN, XAF1, HSD17B3, SLIT2, SHANK1, ZNF618, PRDM9, TNFRSF11B, INHBE, CCBE1, FGGY, TVP23B, SLC15A3, MPP4, STC2, SUSD3, IL6, TSPAN19, CACNA2D4, EBI3, SERPING1, WNT9A, PTPRQ, CCDC102B, LIMS2, VIM, KCNJ11, SLC29A1, TENM1, MYORG, SRGAP3, FGF13, PDGFD, TAGLN3, E2F8, PDE7B, SACK1A, PTPRU, CST1, DNAH11, PELI2, H2BC12, C2CD4C, WNT11
